Source: Rummagene, which extracts columns of genes from supplementary tables. Genes are given as human symbols even where the study used another organism, and not in the table's order.

Genes (473): BTLA, NKX2-1, GATA1, RET, GSTT1, CD79B, KDM6A, BCL6, CBLB, NT5C2, ZRSR2, CCND1, YAP1, RAB27A, UGT1A1, PHF6, H1-4, PRKCB, MUTYH, RB1, TEKT4, ERCC5, CD70, BCL2L1, CCR4, DTX1, AIP, EGR1, RARA, EED, PMS1, MPL, CSF1R, RELN, BMPR1A, HBA2, RPTOR, SDHD, MAP2K2, TSC1, PTPN1, PDCD1LG2, TNFRSF11A, GADD45B, DUSP22, TNFRSF17, RICTOR, HBA1, XPO1, SF3B1, TCF3, STK11, ARID5B, MTHFR, FLT1, BCOR, TEK, BCL11B, TNFRSF19, DUSP2, ARHGAP26, NTRK1, TET2, BRCA1, MRE11, MYD88, EML4, PRKAR1A, DPYD, CCNE1, STAT6, AR, CDK8, ERCC1, BUB1B, STIL, PTPN11, BCL2L2, PDK1, SH2B3, HSD3B1, IKZF1, GATA3, SLC34A2, HDAC7, JAK1, PTCH1, ERBB4, SH2D1A, PTPRO, RAC3, MET, EPHA3, PPM1D, SRP72, KIR3DL2, ATM, MTOR, PTEN, STMN1, MAP2K1, NFKBIE, BRD4, TAL1, AKT2, MFHAS1, MLH1, JARID2, RUNX3, PLCG2, MAP2K4, FLCN, SLC7A8, ERBB3, XPC, ECSIT, KLHL6, NF1, ITPKB, BTG2, TSHR, PRF1, PAX5, XIAP, MAP4K3, JAK3, TNFAIP3, CHEK2, KDM5C, ABL1, AKT1, PDGFRA, MYCL, POLE, EGFR, SMO, PAG1, ETNK1, GATA2, BRCA2, MDM4, POT1, UNC13D, PTPN13, ROS1, KIF5B, SMC3, PIK3CA, INPP4B, NSD2, STXBP2, CCND2, IDH1, JUN, HDAC1, FYN, EZH2, SDHA, STAT5B, ID3, CBFB, SMARCA4, ERCC2, FGFR4, INPP5D, IRF1, CIITA, AXL, RUNX1T1, FOXO1, CYLD, MAFB, CKS1B, MEN1, TRAF2, FGFR1, DNMT3B, HBB, EBF1, NOTCH2, FANCF, CXCR4, DICER1, ACTB, FAS, BIRC5, B2M, CYP2D6, KIT, CD22, HDAC4, BLM, KDR, BIRC3, KLRC1, NBN, TTF1, PTPN2, SRSF2, CEBPA, RHOA, DHFR, MCL1, NFKB2, GNA11, HRAS, ARID1A, HACE1, FGFR2, KLRK1, CD79A, SUFU, ETV4, CD58, DDR2, CEP57, SDC4, BTK, FBXW7, NF2, FLT4, LMO1, KLF2, FANCE, MLH3, RAF1, AXIN1, BCL2, ARID1B, MAF, FAT4, RNF43, EP300, MEF2B, ALDH2, TERT, HDAC2, PDE11A, ATG5, KDM2B, CDKN2B, ABL2, PDGFRB, KLRC2, PTPN6, SRC, MSH2, SERP2, AURKA, CUX1, LEF1, CARD11, U2AF1, SDHB, NSD1, PML, RAD50, CYP19A1, AKT3, DOT1L, FLT3, IGF1R, IKZF2, MAPK1, RAD21, MED12, DAXX, CDKN1C, VHL, PTPRK, PAK3, SRY, ZBTB7A, P2RY8, MGMT, ETV1, KMT2B, CHEK1, ATR, RRM1, CALR, CREBBP, PIK3R1, NRAS, CYP2C9, SMAD4, KDM5A, ETS1, CYP2B6, NTRK3, FGFR3, TMPRSS2, PBRM1, CDK12, SMAD7, IDH2, ALK, STT3A, CTLA4, MSH3, CDK4, GNA13, HNF1B, BRAF, CYP3A5, NCSTN, HNF1A, TNFRSF14, SGK1, SDHC, BTG1, SUZ12, IRF4, ABCB1, BCR, DDX3X, WT1, AURKB, POU2AF1, LYST, PRDM1, VEGFA, LYN, TRAF3, MALT1, SOCS1, TPMT, EPCAM, KMT2C, TLE1, PHOX2B, ERBB2, NFKBIA, FANCL, ATRX, CYP3A4, CDC73, PDCD1, SMARCB1, MGA, ANKRD26, EWSR1, DNMT3A, KIR2DL4, NPM1, ERCC4, TYMS, TP73, TBX21, PTPRD, CDKN2A, SBDS, SETD2, PIK3CD, FIP1L1, ZAP70, IL7R, TBL1XR1, CCT6B, PALB2, CDK6, CDKN2C, NOTCH1, TOP2A, BAP1, NFKB1, CTNNB1, RASGEF1A, CYP2C19, ERCC3, JAK2, REL, CTCF, ASXL1, ASXL3, ECT2L, SOX2, ZNF2, GSTM1, HGF, PGR, CDA, RECQL4, BRIP1, SYK, ERG, CSF3R, PIM1, PPP2R1A, TCL1A, GNAS, DNM2, KRAS, SMAD2, NUP98, MYCN, CBL, CDKN1B, STAT5A, AP3B1, PIK3R2, FOXO3, ESR1, CD274, SETBP1, CHD8, IKBKE, LAMP1, FBXO11, KMT2A, EPHA2, FANCG, SPEN, TUBB3, XRCC1, GRIN2A, GSTP1, TRAF5, IKZF3, ETV6, CCND3, KLLN, BCL7A, TOP1, CDK10, SPOP, MAP3K14, MITF, GNAQ, ARID2, BCORL1, CD83, MYC, FAT1, KMT2D, PMS2, NQO1, TSC2, CYP2A6, CDH1, ABCC2, LMO2, MAP3K1, CD28, MSH6, FANCC, RAD51, TP63, SMC1A, BCL10, STAG2, STAT3, RUNX1, STX11, APC, IRF8, TGFBR2, ADH1B, MDM2, CD74, FANCD2, MYH11, ASXL2, BARD1, DHX15, FANCA, NAT1, TLE4, BCL2L11, TP53, FH, PC, DDX41
Column: Table_1.xlsx-Sheet1-Unnamed_1
Caption: hybrid selection was performed using the probes targeting 475 leukemia- and lymphoma-related genes ( **Supplementary Table S1**)  Click here for additional data file

Paper: PMC9445310
